Paper: PMC7292641
Source: Rummagene, which extracts columns of genes from supplementary tables. Genes are given as human symbols even where the study used another organism, and not in the table's order.

Column: aaz0183_Tables_S1_to_S10.xlsx-Table_S7-Unnamed_5
Caption: aaz0183_Tables_S1_to_S10.xlsx
Genes (13): ATP2B4 MC1R EDAR SLC24A5 ASIP G6PD ABO SLC45A2 GRM5 LCT APBA2 HBB TYR
